Paper: PMC9975292 (part 2 of 2)
Source: Rummagene, which extracts columns of genes from supplementary tables. Genes are given as human symbols even where the study used another organism, and not in the table's order.

Column: mmc4.xlsx-Table_S3-Unnamed_35
Caption: cells. Phosphopeptide fold changes were determined between DR and parental cells (Figure 2B and **Table S3**)  Table S3. SILAC filtered phosphopeptides, related to Figure 2
Genes (599): ERBB3, EI24, KPNA2, PIMREG, PSMA5, ARHGAP11A, SRRM2, CIT, EIF4B, EIF4EBP1, THRAP3, TNRC18, PLEKHA6, GIGYF2, IQSEC2, RCC1, GTSE1, PRPSAP2, SSRP1, MDC1, U2AF2, TMX2, PPP2R5D, CENPF, REPIN1, SLTM, MTA1, RBM10, PRKAB1, MAP4, RANBP1, CHAF1B, POLR1F, VGLL4, C1orf52, KIF21A, SSH3, SRSF3, HNRNPH1, LIMA1, FXR2, PRKRA, NUP35, RBM15, MAGEA4, TP53BP1, SUMO1, LRRC8A, DDX59, CDK12, SMC4, TTLL12, UBAP2L, GPATCH8, NUCKS1, AAK1, CAP1, EDC4, SRSF1, ZC3H14, SMARCA4, MAPK1, SON, CAST, CAMSAP2, SNRPA1, WDR44, KIF4A, PABPN1, ALG3, ZC3HAV1, BUD13, TCOF1, VAT1, LRWD1, ZC3H18, GPS1, SYNE4, CAMSAP3, SMARCA5, DDX24, PDS5A, FLYWCH2, SERBP1, ZDHHC5, PRP4K, CTNND1, ARRB1, KPNA3, WDHD1, IBTK, HMGCS1, TSSC4, NCBP1, RANBP2, SMARCC2, ANKLE2, WBP11, PDCD4, PRKAR2B, NUMA1, AP3B2, RPS6, HNRNPAB, TPI1, CDK18, RABL6, PRRC2A, LSM14A, TMPO, SMC3, ARFIP1, SYAP1, NOP58, ATRX, RPRD2, DENR, ZNF428, EPRS1, HDGF, EIF4A3, DTD1, FLII, HDAC2, NSUN2, BAG3, HNRNPA1, POLA2, TBC1D15, FAM117B, EIF2B4, CETN2, EIF3B, RAVER1, EIF3J, FOXA1, KIF5B, PURB, HDAC1, LSR, PCBP2, STRN, EFHD2, UBL7, SRSF10, OGFR, ABCF1, DNAJC2, ARHGAP1, PRKAR2A, RPS2, TAOK3, SGTA, PYGO2, BAZ2A, ZRANB2, BSG, RPS3, TRAFD1, RPL4, TOR1AIP2, EEF1D, GNL1, KLC2, ZYX, GTPBP1, H1-4, MYH9, PPP2R5E, NF1, STAU1, ARL6IP4, NUP153, PNPO, RTF1, PCBP1, BET1L, WDR77, DIAPH3, SNW1, DBN1, MAGED2, MTDH, KTN1, KLC1, SAMHD1, NAP1L4, UBE2O, BUB1, TPD52, OSBPL8, GTF3C1, CAD, MORC2, RTN4, SUDS3, TIMELESS, SACK1H, DKC1, FLNA, LMNB2, CEPT1, LEMD3, SSB, TOPBP1, DPYSL3, SNX1, TMOD3, FASN, TMEM209, SRSF11, ACLY, CNOT12, SEC61B, CBX5, SRSF5, TNS3, THOC2, TERF2IP, NFIX, THUMPD1, GPATCH2, HSPB1, SF1, TOM1, IRF2BP2, GAPDH, DDX46, PPP4R2, BAZ1A, NEMF, NUFIP2, MYBBP1A, DDX21, GBF1, HIRIP3, SMARCC1, TOMM22, CANX, STUB1, LIG1, PGRMC2, CDCA8, LARP7, IGF2R, SIPA1, BLTP2, KDM1B, SAFB, MAP2, MAP1S, PARN, PPA2, EIF2A, FNBP1L, TMUB1, DLG1, BSDC1, TRA2B, FIP1L1, LIG3, LMNB1, NUP98, ACACA, HNRNPU, XPO4, RBBP6, PHIP, POP1, SSX2, DNAJC5, TERF2, GTF3C2, NUP50, MARCKSL1, HCFC1, ANKRD17, RRP1B, PNN, RFC1, SH2D4A, LMNA, TJP1, EIF4H, RPA1, TPX2, ARGLU1, CALD1, EIF5B, NONO, TTC33, DYNC1LI1, NEK9, ASMTL, RPLP2, C2CD5, TOP2A, PDLIM5, MARCKS, XRCC1, LAD1, PAPOLA, SRRM1, SCML2, MPZL1, BMS1, BRD4, NOP2, PHF14, TMX1, NELFE, EIF2S2, KIF18B, REPS1, PSIP1, CTR9, HOOK3, MACROH2A1, PEA15, TOR1AIP1, NACA, XRN2, EHD4, BABAM1, DDX54, AHCTF1, EBAG9, NDC1, RMDN3, TMEM38B, EIF3H, BAD, U2SURP, COPB2, ARFGEF1, TXLNA, NUDC, PFKFB2, GTF2I, CLNS1A, PBK, SEC31A, CDCA3, KHSRP, RAD23B, ESYT2, SYMPK, TK1, ZMYM3, BRD7, PA2G4, TOMM70, ILF3, RRAS2, SZRD1, SHTN1, ARFGEF2, CHAMP1, ZBTB7A, PAK4, NCAPH2, MTFR1L, ATXN2L, PSMD2, NOLC1, NHERF1, SERINC1, VAPA, MRTFB, SNRNP70, IWS1, SLC35B2, GPN1, SLC16A1, ZNF687, PGK1, HMGA1, UFD1, DCHS2, PCM1, MAPK1IP1L, UBR4, DNM1L, IRS2, ZNF638, EMD, TLN1, INCENP, USP15, TPD52L2, CTTN, PTDSS2, ANAPC1, NIFK, NPM1, DYNC1LI2, IRF2BPL, AKAP1, POLD3, HP1BP3, SPAG9, BCLAF1, MPHOSPH6, DBNL, ZC3H13, ZC3H11A, ANLN, RAD18, HNRNPA2B1, ATXN2, YBX3, POGZ, COPA, RTN3, RALGAPA1, MEPCE, SETDB1, FANCD2, MYO18A, LARP1, PPIL4, EIF4G2, SNRPC, NASP, PRPF3, MYEF2, RSF1, SDAD1, PDXDC1, GORASP2, EHD1, SRGAP1, SCRIB, RSL1D1, CTNNA1, TRA2A, CLGN, MAPT, SRSF9, WDR74, POLR1G, VGF, AAAS, CDCA2, RIF1, RPRD1B, STMN1, PTPN2, SGPP1, NUCLEOLIN, SRPK1, MICAL1, MECP2, CTPS1, ACIN1, PRCC, RB1, MTA2, PPP1R14B, GATAD2B, MAP1B, SRRT, PPHLN1, LAMTOR1, PARP1, NELFB, IQGAP1, SPTBN1, DIDO1, DDX47, RBM25, RBM39, BMP2K, HOOK1, SEC16A, FLNB, USP39, KIF22, RIOK1, ERCC6L, HDGFL2, PRKD2, DDB2, RPS6KA3, AP3D1, ZBTB10, WTAP, PAICS, FOXK1, TRIM28, GFPT1, SRSF2, PGRMC1, DHCR7, MPLKIP, HSP90AA1, C1orf116, YES1, ATAD1, ELAVL1, OCIAD1, TRUB1, KIFC1, FCHO2, NIPBL, SIRT1, NRDC, HIP1, GPHN, KIF20A, PALS1, ADNP, PALLD, PSMD1, NCAPG, HMGN1, HTATSF1, TAGLN2, SLC4A2, AHNAK, PRRC2C, LRRFIP1, DEK, ZNF318, NSFL1C, PAXX, TRIM25, RANGAP1, HNRNPM, RRP15, UBE2J1, G3BP1, RALY, GCFC2, GLYR1, NUP214, MCM2, EIF3G, ADAR, ZMYM4, LASP1, ARHGAP5, KIAA1143, PPP1R13L, RSRC2, HNRNPK, ELOVL5, MATR3, BAZ1B, AP3B1, SYNRG, CCDC86, VAMP4, PPP1R12A, ZC3H4, KNL1, DPM1, MYO9B, CCDC6, IRF2BP1, GPALPP1, MARK2, PSME2, FKBP5, DCP1A, CARHSP1, NIBAN2, MKI67, PDCD6IP, TOP2B, GRK2, PABIR1, SLAIN2, AKT1S1, RBM23, CIAPIN1, EIF4G1, HSPB6, FANCI, MLPH, JPT1, TACC3, RPL23A, PCIF1, GMPS, PI4KB, PBRM1, HSPH1, NOP14, ARHGEF16, C17orf75, ADAM9, RPUSD2, RBM17, EIF3E, SNTB2, NOP56, ZFYVE19, PHF3

Column: mmc5.xlsx-Table_S4-Unnamed_2
Caption: the top hyper-phosphorylated proteins in DR cells compared with parental cells (Figure 2D and **Table S4**)  Table S4. Top mitotic protein phosphochanges in DR cells from SILAC analysis, related to Figure 2
Genes (33): CHTF18, CDCA3, ANLN, DYNC1LI1, PPP1R12A, SEPTIN9, CENPF, ECT2, NUMA1, CDCA5, CDCA8, KIF20A, DSN1, KIF21A, PPP2R5E, ASPM, KNL1, RIF1, MAP4, NUSAP1, PPP2R5D, TACC3, TUBGCP3, MPLKIP, KIF18B, INCENP, KIF4A, BUB1B, CENPV, CIT, TPX2, KIF22, TACC2

Column: mmc3.xlsx-Table_S2-Table_S2_Pca_patient_datasets_mitotic_protein_transcriptome_data_Related_to_Figure_1
Caption: 0.05, determined by Student’s t test. See also Figure S1 and Tables S1 and **S2**  Table S2. PCa patient datasets mitotic protein transcriptome data, related to Figure 1
Genes (100): MAD1L1, SKA2, MIS12, DYNC1H1, NEK2, ANLN, PPP2R2A, CENPP, ESCO2, PRC1, ESPL1, DYNC1LI1, ANAPC7, PPP2R2C, SPC25, PTPA, SGO2, SPDL1, SKA1, MASTL, ANAPC10, CDCA8, INCENP, ZW10, SPC24, PPP2R5C, NDC80, KIF15, ENSA, KNL1, SMC4, CENPL, NUF2, CENPM, CENPT, CENPA, MIS18BP1, CDC20, PPP1CA, ANAPC16, RACGAP1, BUB1, TACC3, ANAPC2, PPP2R5B, KIF2C, CENPQ, CENPO, ANAPC11, CENPI, CDCA5, PPP2R5E, PLK1, SGO1, NSL1, SKA3, ZWILCH, DSN1, CENPE, AURKA, TUBG1, ANAPC1, CCNA2, MIS18A, ASPM, AURKB, TPX2, PPP2CA, MAD2L1BP, CENPW, CENPN, ZWINT, CENPC, BUB1B, PLK4, KIF11, ECT2, MAD2L1, CDK1, CDC27, PPP2R5A, CENPF, SMC3, CENPH, CDC23, STIL, BUB3, BIRC5, CCNB1, STAG2, KNTC1, PPP2R5D, TTK, ARPP19, HJURP, STAG1, CDC16, KIF23, PTTG1, ANAPC4

Column: mmc3.xlsx-Table_S2-Unnamed_6
Caption: 0.05, determined by Student’s t test. See also Figure S1 and Tables S1 and **S2**  Table S2. PCa patient datasets mitotic protein transcriptome data, related to Figure 1
Genes (94): MAD2L1, STIL, CENPE, KIF11, NUF2, DYNC1H1, DYNC1LI1, STAG2, ECT2, NSL1, PPP2R5B, BUB1, ANAPC10, CENPP, BUB3, KNTC1, CENPQ, BIRC5, PPP2R5E, PRC1, PPP2CA, AURKB, MIS12, CCNB1, RACGAP1, TUBG1, PPP2R5D, KIF23, HJURP, MASTL, SPC25, CENPO, ENSA, MAD2L1BP, ANLN, CDC23, STAG1, PTTG1, PPP2R2A, PPP2R5C, ESPL1, CDC27, TACC3, CDCA8, KIF15, CENPA, INCENP, TTK, PPP2R2C, MAD1L1, DSN1, ESCO2, ZWINT, BUB1B, NDC80, PLK4, ANAPC2, CENPH, CDC20, ZW10, KNL1, CENPL, CENPN, SMC4, CENPC, PLK1, SGO2, SPC24, ZWILCH, PTPA, PPP1CA, SMC3, CENPM, CENPF, ANAPC11, CDCA5, CENPK, SGO1, AURKA, PPP2R5A, ARPP19, ANAPC4, KIF2C, ANAPC1, CCNA2, SPDL1, NEK2, TPX2, CENPI, CDC16, CENPT, ANAPC7, TRIP13, ASPM

Column: mmc3.xlsx-Table_S2-Unnamed_12
Caption: 0.05, determined by Student’s t test. See also Figure S1 and Tables S1 and **S2**  Table S2. PCa patient datasets mitotic protein transcriptome data, related to Figure 1
Genes (26): ANAPC10, CDCA8, ANLN, TTK, CENPO, PLK1, BIRC5, CENPN, HJURP, CENPE, NEK2, MASTL, SMC4, SGO2, AURKB, AURKA, PTTG1, BUB1B, CENPF, CDC27, TACC3, KIF11, PPP2R2C, TRIP13, ZWINT, ESCO2
